Paper: PMC2695826
Source: Rummagene, which extracts columns of genes from supplementary tables. Genes are given as human symbols even where the study used another organism, and not in the table's order.

Column: v1.xml-Table_2-Ischemia_60_minutes
Genes (32): PSMA7, PSMA4, PSMC5, UBE2L6, HSPA5, PSMD12, UCHL3, UBE2E1, USO1, PSMD6, PSMC1, PSMD11, SKP1, PSMA2, PSMD7, BAG1, UBE2V2, HSP90AA1, PSMC2, USP33, UCHL5, PSMC6, USP14, UBE3A, ELOC, USP1, PSMC4, PSMD14, PSMA5, PSMA1, PSMD4, PSMD2
